Paper: PMC7782085
Gene lists read by software from the paper's tables and supplementary files (Rummagene). Names were converted to human gene symbols, whatever the organism studied; row order is not kept.

Column: MOL2-15-104-s005.docx-1-CNB
Caption: SHIVA02 trial were analysed corresponding to 16 different tumour types (Fig. 2 and Table **S1**)  Table S1. Cancer type, tumour cell percentage, and DNA and NGS libraries quality control metrics of CNB and FNA samples. Table S2. Description of validated molecular alterations in CNB and FNA samples of 61 patients from the SHIVA02 trial  Click here for additional data file
Genes (29): CDKN2A, EGFR, PIK3R1, MAP2K4, HRAS, INPP4B, KRAS, AR, ATRX, TSC1, MAP2K1, TP53, FGFR1, MDM2, CCND1, SUFU, PTEN, IDH1, POLE, NRAS, BRAF, ERBB2, ESR1, NF1, CCNE1, STK11, ALK, MYC, PIK3CA

Column: MOL2-15-104-s005.docx-1-FNA
Genes (30): CCNE1, CCND1, HRAS, TSC1, MAP2K4, MYC, TP53, ATRX, ESR1, NF1, ALK, SUFU, POLE, EGFR, INPP4B, AR, PIK3R1, MAP2K1, MDM2, NRAS, ERBB2, KRAS, PIK3CA, IDH1, BRAF, PTEN, CDKN2A, STK11, PTCH1, FGFR1
